Paper: PMC10054150
Source: Rummagene, which extracts columns of genes from supplementary tables. Genes are given as human symbols even where the study used another organism, and not in the table's order.

Column: KCHL_A_2192377_SM7575.docx-3-Gene_symbol
Caption: Supplemental Material  Click here for additional data file
Genes (5): CACNB4 CACNA2D2 CACNA1C CACNG1 CACNA1G
